Source: Rummagene, which extracts columns of genes from supplementary tables. Genes are given as human symbols even where the study used another organism, and not in the table's order.

Genes (965): NECAB2, S100B, NCAN, GPM6A, FMR1, PLCB1, AKAP6, PCDHGA10, ALOX5AP, KCNN2, HAP1, HMCN2, LRP1, TBC1D9B, EHD2, TMEM165, EGFL7, CRB2, JUND, EYS, CAPS, MAN1A1, EFHC2, PLA2G4E, TRPV2, ANXA6, CALR, SYT7, MAN1A2, CAPN14, PCDH9, SGCA, CAPN8, SCUBE3, SPARC, HSPA5, KCNQ3, PCDHB13, FKBP7, NCS1, PRKACA, CDH26, CBLC, CANT1, PRKCE, BAK1, CDH13, THBS4, CACNG1, CALML3, PLCD4, F7, ATP2C1, PLSCR1, AFG3L2, CACHD1, AKAP5, PCDHA4, ALOX15B, MATN4, HTT, CALML6, PLCB4, CDH18, KCNB1, SNCB, PCDHB12, ABL1, ALPL, ASTN2, NCSTN, SYT3, PCDHB16, TMEM38A, PCDHB3, RASGRP3, PLS1, TUBB4A, NFATC2, F2R, SCN2A, RASGRP4, SMOC1, MATN2, MYL5, PCDH17, ITGAV, HTR2B, PCDHA3, ITPR1, PCDHGB2, ANXA7, PCDH19, PROS1, CBLB, CACNA1B, DST, SCN9A, BGLAP, CANX, MYL12B, STAB1, CHRNA7, PCDHB11, JSRP1, GP1BA, S100A13, PGS1, TRPV5, LTBP1, DPEP1, ENPP1, EGFLAM, GUCA1C, KCNU1, CLSTN2, SLIT3, CACNA1C, CAPN11, CACNG2, S100A14, CHRNA9, CDHR4, VWA2, PLCB2, DMTN, MEGF6, CDK5R1, MASP2, DLK2, FKBP1B, HRNR, CACNB2, S100A11, EFCAB3, RHOT1, MYL3, PCDHGC4, MYOF, FLG2, PCDHGA6, PAMR1, LTBP2, CLGN, ASAH2, DGKB, SYT15, GRM6, EFCAB10, DUOX2, SCN5A, ENPP3, TCHH, EFCAB11, PVALB, CALN1, BDKRB1, CRB1, SULF1, SLC24A3, FBLN1, PLA2G10, FSTL1, TGM2, AOC3, RCN2, ATP2B2, FOSB, MATN1, CDH22, SCN7A, PLA2G12A, SPARCL1, CHP1, FLG, ANO6, PLA2G4A, CABP5, TMEM37, CACNA2D3, DUOX1, MYL7, MASP1, DSG2, CDH23, KCNMB4, ANXA5, RCVRN, SLC24A1, FBN1, USP32, CCL3, VIL1, PCDHB6, DRD4, BAIAP3, TGM3, CACNA1F, S100A7, CHERP, GCH1, NDUFAB1, PLA2G2C, GSN, PCDHA9, PKD2L1, PLCE1, TRPM3, FOS, GALNT3, CETN3, PCDH7, TBC1D9, PADI2, GHITM, EGFL8, KCNH1, PIK3CG, NOS1AP, SYT8, VWCE, PLSCR4, CRTAC1, DSG1, GRIN3A, SLC24A4, ADAMTS13, P2RY6, EFHC1, HPCAL1, MYL4, KCNK18, CABP2, DCHS2, ADRA2A, PCDHA8, IBTK, CALM3, HTR2A, CLEC3B, MMRN1, GSTM2, XCL1, DDIT3, KCNMA1, PPP3CB, PDCD6, TLL2, PLCH1, PPP2R3B, TRDN, EFCAB6, TRPC5, PDE4D, MMP13, PPP3R2, CDH17, PLCD1, ITPR3, UBQLN1, F9, PTPRC, EGF, PLS3, BAX, AIF1, PKD2L2, TNFAIP6, PPP2R3A, CATSPER1, AMY2A, CACNA1H, ACTN2, ATP2B1, VSNL1, EFCAB14, SCN3A, CALR3, CDHR3, CATSPER4, SYT2, SRI, CDHR2, LDLR, S100Z, TRPA1, DSG3, CDH6, PCDHB5, DGKG, MELK, FSCB, CDH9, F2RL3, RPH3A, BCL2, EDNRA, SLIT1, S100A12, CRNN, TPO, NINL, ESYT1, LACRT, CDH10, NECAB3, HMCN1, CALM1, PRKCSH, CRHBP, RCN3, PSEN1, RGN, ESYT3, EFCAB5, TRPC7, REPS2, VDAC1, MATN3, HPGDS, SLC25A24, AOAH, UBR3, PTK2B, OPRM1, PLA2G2F, SLN, PCLO, MEF2C, PCDHA5, DYSF, MEGF8, EPO, CD248, TBC1D8B, THBD, SLC8A3, CACNA1G, CCT8L2, YWHAE, EFCAB9, SCN8A, CHRNA10, CLIC4, CALU, PCDHGB1, SNCA, RCN1, EFHD1, HRC, PITPNM3, SYT11, EML1, PLCG1, ASPH, SELP, PRRG3, NHSL2, CDH4, PCDH11Y, PLP1, ACTN1, PCDHGA12, CABP1, MCUR1, PCDHB10, CDH20, SCN10A, REM1, MAN1B1, CACNG6, PCDH8, TRPC3, DMD, CDH15, TRPC4AP, CLEC6A, SYT10, TMBIM6, NID1, UNC13A, LYN, PLCB3, S100A5, DRD2, PCDH20, PPEF2, LCK, NCALD, MYL6, PCDHA12, EFCAB8, COLEC11, CACNA2D4, S100A2, NUCB1, RYR2, GRIN2B, STAC3, LPL, ATP2A2, WNT3A, PDPK1, SELL, ITGB1BP2, CABP4, P2RX1, ANXA9, TRPM8, PLA2G2A, LRP1B, GRIN2C, ORAI2, LRP2, AKR1C3, NPPA, RASAL1, EFCC1, DRD3, FBLN5, ADAM8, EDEM3, CACNB3, CDH3, TPD52, PDE4B, P4HTM, DAG1, P2RX5, NLGN1, ECT2, TRPM1, CX3CL1, ATP2A1, NUCB2, FAT1, SULF2, RASGRP2, FKBP14, TRPC6, THBS3, EFCAB12, ADCYAP1R1, CARF, CAPSL, GSTO1, SYT12, PRSS3, MCU, DSPP, ANXA13, FBN2, PLA2G4D, PCDHGB3, BCL2L10, OIT3, THBS1, CALML4, MCOLN2, PMPCB, ATP2A3, CDH16, DNAH7, FAT2, SPOCK3, CELSR3, GPLD1, CALCR, NKD1, SCIN, BIN1, MCTP1, PCP4, SNTN, P2RX4, CDH5, CACNA1S, CUBN, CABYR, CALB1, DOC2B, SPTA1, GRIN1, TMC2, TPCN1, METTL21C, CAPN9, CIB3, HTR2C, CD93, PCDHAC1, SUMO1, MCOLN1, ANXA4, XCR1, PCDHB4, PROC, PADI6, NOX5, RAPGEF2, ITSN1, JPH4, PLA2G12B, DRC8, CPNE5, ADD1, LGMN, DCHS1, CDH19, FLNA, CACNA2D2, CUL5, NAALADL1, TRPM4, KCNMB2, CAMK2D, SLC35G1, EDIL3, MYL6B, SLIT2, PCDHAC2, MEX3B, VMP1, ATP2B3, DSC3, IHH, DHH, PCDH11X, SHH, UNC13B, PCDHGA8, CAMKK2, ADRA1A, ZZEF1, S100P, CACNB1, JPH3, RHOT2, PCDHGB7, SYT4, CCR7, SCUBE2, PRKAA1, TMC1, CDH1, CDH8, UBASH3B, RAMP3, DSC2, P2RX3, GAS6, CAV1, PCDHGA5, TENM2, SCUBE1, PRKAA2, ESYT2, MEF2A, CDHR5, PITPNM1, PCDHB14, SESTD1, CPNE6, CDHR1, PCDHGC3, SCN4A, CAPN12, PKD1, CIB1, NKD2, SRR, IL13, CXCL9, GNB5, RASA4B, PLN, GNPTAB, PCDHGC5, KCNN3, ORAI1, NOTCH1, NTSR1, ASIC1, FBN3, UMODL1, PKD1L1, EPDR1, CPNE7, TMCO1, PANX1, LPCAT1, ITSN2, CACNA1D, CACNB4, KCNN1, TSPAN13, DHRS7C, PNLIPRP1, FGF2, EFEMP1, SYT9, PCDHGA1, CPS1, RASGRP1, EHD4, F10, CETN2, EFCAB7, S100A1, CALHM1, OTOL1, ANXA11, INHBB, PPP3CC, ITPR2, CPNE8, TRPC1, UMOD, DSG4, CLIC2, CACNA1E, CAPS2, OCM, SDF4, CABP7, P2RX2, OTOF, NOL3, CLEC4A, ANKEF1, ACTN4, OCM2, TRPM6, TKT, LCP1, LOXL2, STAC2, ENPP2, NELL1, ATP2C2, PKD1L3, PCDHB15, CACNA1I, FSTL5, GPER1, UNC13C, PCDHGA11, PADI1, PCDHGA2, BNIP1, PCDHB7, HSPG2, MYL9, CD19, ARSA, PCDH1, PCDHA2, ADCY1, SCN11A, NECAB1, CATSPER2, SYT13, MAN1C1, PLCZ1, THBS2, SYT6, RAB44, CCBE1, EFHB, RET, MICU3, TNNC2, PCDH12, PAM, NALCN, FAM20C, FBLN7, NELL2, AIF1L, LRP4, MGP, HABP2, CASR, DRD1, CAPNS1, ANXA3, CAPN1, SCN1A, LIME1, CACNA1A, PTPN6, PLA2G5, KCNJ8, SLC9A1, JUNB, CDH7, PLA2G1B, FBLN2, AOC1, KCNMB1, HEG1, DLL1, PCDHGA4, FKBP1A, PRKD1, DNASE1L2, SLC24A5, DIAPH1, EDN1, CDH24, F2, C2CD5, DSC1, EPS15, EGFL6, TUBA1A, PEF1, C1S, SMPD1, EFHD2, CHD7, JPH1, DNASE1L3, STIM2, PROZ, CASQ2, TRPV1, ASPN, CRELD2, P2RX7, VCAN, NEUROD2, TTYH1, S100A9, PCDHA7, CD320, CRHR1, CBL, TRPV3, ATP1A2, ALOX15, SPOCK2, S100A4, HPCAL4, CORO1A, PLA2G4B, NOTCH4, PADI4, ANK2, ANXA1, CALB2, MYL2, TRPV4, SYT1, GPR35, SMOC2, CDH12, PCDH18, MS4A1, SLC25A25, PCDH10, JPH2, SWAP70, PLSCR2, ADCY8, THY1, TRPV6, DNER, PCDHGB4, CACNG8, RYR1, MYL12A, TPM4, ATG5, SLC25A13, ITPKC, CATSPER3, CACNG5, CACNG4, CIB4, SLC8A2, GLCE, CRELD1, CDH11, C1R, KCNIP3, S100A6, DLL3, GCA, PCDHGA3, RASA3, CAPN3, F12, PSEN2, CLSTN3, CCDC47, DGKA, ITPKA, FSTL4, CIB2, CALM2, SLC8A1, SEC61A1, EEF2K, CLSTN1, ITPKB, FAT4, GPD2, TRPM2, EPS15L1, MCOLN3, LTBP3, WNT5A, PML, SUSD1, CPNE9, GRIN2A, LPCAT2, KCNIP4, IQGAP1, MCFD2, SMDT1, S100A16, EFEMP2, EDNRB, APLNR, CDH2, CAPN2, PADI3, CACNG3, TRPM5, PPP3R1, SPATA21, PCDHA13, CGREF1, ATP2B4, PCDHGB6, MYL1, CACNA2D1, EHD1, MMP12, PKD2, KCNIP2, MCTP2, STAC, BNIP2, MICU1, BMP1, NPSR1, GUCA1B, RAB11FIP4, PCDHB2, CPNE3, CACNG7, RHBDL3, RYR3, SLC8B1, TRPM7, CYBA, PRNP, PPEF1, NPNT, CELSR2, SLC25A23, ATP1B1, FYN, CXCL11, CPNE1, TMEM38B, TPCN2, STIM1, PLCG2, MICU2, KCNN4, GJC2, S100A10, PCDHGA7, ORAI3, COMP, PCDHA1, PRRG4, CPNE2, SCGN, FAT3, CAV3, PCDH15, EDEM2, SNED1, TPT1, SLC25A12, SVEP1, RASA4, NOTCH3, GP5, P2RX6, KCNIP1, GRIN2D, REPS1, LRP8, PCDHA11, NOTCH2, TRPC4, ACER1, TLL1, HSP90B1, PKDREJ, CHP2, TESC, KCNMB3, PON1, PCDHB8, LETM1, FKBP9, PPP3CA, ANXA10, RAB11FIP3, PITPNM2, TNNC1, EDEM1, NID2, AHNAK, TTN, JAG2, STAB2, EHD3, S100G, PRRG1, SYT17, ITIH1, ANXA2, MACF1, HPCA, S100A8, PCDHGA9, SPTAN1, NIN, SYT5, SPOCK1, ACER3, GUCA1A, FKBP10, LTBP4, PPIF, PCDHA6, PLCH2, DLL4, NOS1, G6PD, PLA2G4C, CPNE4, CELSR1, BRAF, PRRG2, RASEF, GRIN3B, MYL10, PLA2G2D, CASQ1, NRXN1, VLDLR, AGRN, PCDHA10, FKBP1C, SLC24A2, LHCGR
Column: jamapsychiatry-e241112-s002.xlsx-eTable_1-_HUMAN-eTable_1_Transcript_levels_of_excitatory_cell_groups_in_human_dlPFC_values_represent_log10_values_of_those_in_Figure_1

Genes (876): MYL6B, SYT9, NOTCH1, TPD52, NOTCH2, SRI, CASQ2, NPPA, KCNU1, LPCAT1, NECAB2, ITPKA, AFG3L2, CACNA1C, PLA2G4B, PCDH11X, RHOT2, CALN1, LHCGR, MCU, STAC3, BNIP1, NUCB1, TLL1, RCN1, MICU3, ERO1A, PTK2B, CEMIP2, FMR1, EFCAB9, CASR, SPARC, NCALD, ALOX15, DGKB, DGKA, RPH3A, CDH2, TPM4, PANX1, SEC61A1, LTBP2, STIMATE, PDE4D, PCDHGB7, EFCAB11, CAPN1, ACER3, AKAP5, ADGRE1, SELP, RAMP3, NCS1, FBLN2, ACTN1, DCHS2, MYOF, NOS1AP, ADGRL4, ATP2B3, HAP1, CATSPER3, EFCC1, REPS1, CASQ1, KCNN2, EGFLAM, PRRG1, CALU, CELSR2, FBLN5, ATP2A2, DCHS1, ANXA11, SPATA21, EFCAB8, PCDH9, TNFAIP6, ATP2B4, FKBP1A, PLP1, DLL1, TRPV2, VWA2, PDCD6, PON1, SNCA, FLNA, PLCH1, CAV1, PDPK1, GRM6, MASP2, PCDH19, GAS6, CACNB4, CABP7, PADI6, PCDHB3, PROS1, FBLN7, PKD2L2, EDEM3, ITPR1, FSTL4, GALNT3, CDH3, SLC35G1, CDH7, AHNAK, HEG1, CABP1, SCUBE1, PLCB4, NEUROD2, HPCA, LTBP3, MAN1A2, NUCB2, MAN1A1, CLSTN2, CPNE2, CRELD2, CACNG4, DYSF, PITPNM3, BIN1, TRPM1, VCAN, PLCE1, TRPC4AP, TSPAN13, KCNMA1, CRACR2B, DDIT3, PLN, CACNG7, TLR9, RET, IDS, EFHC2, PLCD4, NPNT, EDN1, SPARCL1, KCNIP3, ITPR3, PLA2G5, CRELD1, EFEMP1, CACNG3, CABP4, TMBIM6, CAPN8, DHRS7C, CDH26, FSTL5, ATG5, PCLO, PPP3R1, PRSS2, CIB3, EDEM2, NINL, SLC24A3, UMOD, BAK1, SLC25A25, AKAP6, MELK, FKBP1B, BAIAP3, EHD4, TRPV1, TBC1D9B, AOAH, ESYT3, LOXL2, CDH12, NID2, FBN1, KCNMB4, SLC24A2, ANXA13, P4HTM, HPCAL4, EDEM1, GSTO1, TNNC2, TBC1D9, MATN3, HSPG2, CACNA1E, GRIN2C, THY1, REG4, GSTM2, PLS1, RASA3, THBS4, CACNA1G, GJC2, DIAPH1, PLA2G2C, CLEC3B, ADAM8, EFCAB5, PML, PEF1, S100B, BRAF, ADCY1, CAPN11, RCVRN, SCN8A, EGF, SCN3A, PRKAA2, CANX, NFATC2, DNASE1L2, GRIN1, CDHR3, P2RX4, PRRG2, STIM2, NID1, CPS1, EDIL3, ORAI3, ANXA1, PKD1, ITGAV, ACTN4, VLDLR, AOC1, MATN2, KCNN4, SELENON, ITSN1, GP1BA, NOS1, CDH18, PLCH2, ASIC1, PADI4, G6PD, RASGRP4, CELSR1, PCDH17, STIM1, TNNC1, MEF2A, NKD2, GPD2, SYT17, ITPKC, IQGAP1, MYL1, RCN3, PRNP, TRPV4, CACHD1, SYT7, TGM3, GHITM, CAPSL, FYN, GCH1, FAM20C, TLL2, ADD1, ADCY8, TRPC1, SCUBE3, TRPC7, TRPM7, NAALADL1, ITGB1BP2, ANXA3, P2RY6, PCDHA5, CDH23, LYN, DPEP1, PCDH12, GLCE, CUBN, TPO, RYR2, SLC25A23, PLSCR1, ADGRE3, DRD2, PPP2R3A, CALHM1, FLG2, CLSTN1, PCDHGC5, SNTN, ORAI2, KCNH1, P2RX1, CALB2, CDH4, CRNN, ANXA6, CHERP, PTPRC, SCN4A, NELL2, CARF, GUCA1C, CPNE9, SUMO1, ADAMTS13, CCT8L2, TMCO1, EFHD2, ANXA4, S100P, SULF2, FKBP10, PCDH20, EFCAB12, PLCG1, VDAC1, RASGRP1, DSC1, ARSA, CALM3, HSPA5, PCDHB7, PPP2R3B, ANXA10, TMEM165, EHD2, PAMR1, ANKEF1, CDH1, CDH5, PCDHB4, PNLIPRP1, TKT, PLCD1, SCN11A, CLIC4, P2RX6, PDE4B, ASTN2, CDH8, NOL3, TESC, NCAN, HTR2A, PCP4, USP32, TRPM3, PPEF2, PCDHB16, EFCAB7, ACTN2, TRPA1, SUSD1, ASPN, CIB2, PITPNM2, SYT10, HRNR, EGFL8, PTPN6, LCP1, RASGRP2, STAC, SCN10A, EGFL7, LPL, JPH1, CACNA1I, CAPN12, CACNG5, DST, OPRM1, CBARP, CDH24, CAPS2, THBS2, RHBDL3, CACNG8, SVEP1, SLC25A13, GNB5, ATP2A3, PIK3CG, CACNB2, LRP1B, CHRNA9, ITPKB, NELL1, ABL1, NTSR1, KCNMB3, CLGN, CACNA2D2, RGN, ATP2B1, SMOC2, ITGB3, MYL12A, ADCYAP1R1, TTYH1, SELL, SLC24A4, ITSN2, SPTAN1, BNIP2, HTR2B, CBLB, GCA, HPGDS, ATP1B1, THBS3, MYL5, DSG3, TRPC4, CDHR2, AGRN, PPIF, GRIN2A, SLC24A5, CDH19, MEX3B, TMC1, ENPP1, CACNG6, F2R, REPS2, HPCAL1, NOX5, RCN2, MICU2, GNPTAB, PCDHB2, DAG1, MASP1, SPOCK3, MATN4, JPH3, SLC9A1, SLC8A1, THBD, NIPSNAP2, MCOLN3, ESYT1, CACNA1D, ATP1A2, BCL2L10, ITPR2, ENPP3, CAPN2, EFCAB6, PLA2G1B, CACNA1F, SPOCK2, BCL2, ASPH, JAG1, CEMIP, FKBP7, DOC2B, PAM, SLIT1, FBLN1, EFCAB10, PLA2G4E, MS4A1, PCDH7, LTBP1, CCBE1, UBR3, F9, PLCG2, RASEF, PMPCB, SLC8A2, CATSPER1, ANXA7, SESTD1, PPP3CA, SHH, DNER, RASGRP3, SYT2, JPH4, CDH22, NECAB3, PCDH15, EPS15, DLL3, CAPN3, KCNQ3, RYR3, DSG4, MMRN1, SLC24A1, CDH15, CRACR2A, BAX, MAN1B1, TRPC6, ATP2A1, STAB1, PCDHGA10, DSG2, LRP4, SCN1A, PLS3, ENPP2, SGCA, PCDHGB5, BDKRB1, HTT, ALOX5AP, ATP2C1, ALPL, FKBP14, UNC13C, LETM1, PCDHB5, SLC8B1, PLSCR3, SNED1, PRRG3, OIT3, OTOF, UBQLN1, ADGRL3, PCDHB12, CPNE1, SYT3, DSC3, UNC13B, THBS1, TBC1D8B, PRKCSH, ASAH2, LRP8, DRD4, XCR1, INHBB, CATSPER4, MCOLN1, SULF1, SYT13, CDH6, DHH, PLA2G2F, DRD1, PRRG4, NALCN, FOS, FAT1, PRKD1, FSTL1, PCDHGC4, SYT11, GRIN3A, MAIP1, MCFD2, PKD2, CRB1, SPOCK1, RAB44, CCDC47, FBN2, STAB2, RAPGEF2, PKDREJ, CACNB1, SYT15, PADI2, CAPN14, SLIT3, TRPC5, TUBB4A, BMP1, HTR2C, CBL, MYL12B, TRPV3, DRC8, PGS1, KCNIP1, FER1L5, CACNA2D3, P2RX7, SYT4, MACF1, FGF2, SCUBE2, DMD, TMC2, PLCB2, SPTA1, ANXA9, PKD1L1, ZZEF1, ADGRE5, PRKAA1, BGLAP, LDLR, MEF2C, NKD1, CAMK2D, CDK5R1, SCN9A, PLA2G12B, CHRNA10, TGM2, ANXA2, PLA2G4D, SLC25A24, ECT2, PCDH1, CHRNA7, NLGN1, CRB2, XCL1, CABCOCO1, MCUR1, MYL6, PLCB3, CPNE7, PCDHB14, PLCZ1, CETN3, MEGF8, CAPN9, F10, PKD1L2, MCOLN2, EDNRB, NECAB1, KCNIP4, SYT1, P2RX3, PCDHB15, PCDH10, CORO1A, RAB11FIP3, OC90, CX3CL1, C2CD5, MATN1, COMP, DUOX1, PSEN1, CDH17, CRHBP, MAN1C1, SCN7A, SNCB, EEF2K, CACNA1A, PROC, RASA4B, JUND, ACER1, F12, PCDHGB6, CIB4, GPER1, COLEC11, CDH13, ADRA2A, ADRA1A, EML1, ATP2C2, KCNMB2, REM1, PRKACA, CACNA1S, LRP1, SRR, CALB1, TENM2, VWCE, MCTP2, TMEM38A, SCN5A, CALM2, FBN3, GRIN2D, TRPM4, CABYR, DNASE1L3, CDHR5, JAG2, CAPS, SMOC1, GSN, CPNE4, CPNE6, KCNMB1, TRPC3, GPR35, MYL10, PPP3CB, NRXN1, CPNE5, VIL1, TRPM2, TMEM38B, SLC8A3, CDH10, MCTP1, GPM6A, VSNL1, PPP3R2, EFHC1, NHSL2, PLA2G12A, RASAL1, CAMKK2, F7, CACNG2, PLCB1, CAPNS1, CRHR1, TUBA1A, ACTN3, SCIN, FLG, UMODL1, FKBP9, TTN, DNAH7, LGMN, PITPNM1, HSP90B1, CALML6, MICU1, CD320, TRPV5, YWHAE, SDF4, WNT3A, KCNN1, LRP2, GRIN3B, KCNB1, DRD3, DMTN, RHOT1, CGREF1, HMCN1, TRPV6, HMCN2, PKD2L1, RYR1, PCDHB13, ADGRE2, KCNIP2, CELSR3, GP1BB, PLSCR2, ANK2, CDHR4, CHP1, CACNA1B, TRPM8, VMP1, SYT6, CPNE3, PCDHB8, CUL5, PCDHGA1, GRIN2B, TRPM6, EHD1, CHD7, EHD3, PCDHB10, SCGN, ANO6, CALCR, CANT1, NIN, KCNN3, FAT4, CDH11, CACNB3, EFEMP2, AIF1L, PKD1L3, LPCAT2, IBTK, ESYT2, MCUB, NPSR1, EFHD1, DLK2, CPNE8, EPS15L1, ANXA5, PPP3CC, RAB11FIP4, PCDH18, UBASH3B, FAT3, CLSTN3, EPDR1, CACNA1H, S100G, CLEC4A, MYL7, CLIC2, SLIT2, SMPD1, TPCN1, CALR3, CRTAC1, CALR, DSC2, DGKG, EFCAB14, LCK, CBLC, PRKCE, MYL4, CDH9, JPH2, GUCA1B, PCDHGA11, NCSTN, TPCN2, SWAP70, CDH20, NOTCH3, PCDHGB4, CACNA2D4, F2, EFHB, SYT12, KCNJ8, C1S, EDNRA, PCDHGC3, SLC25A12, CACNG1, PPEF1, NOTCH4, PADI1, UNC13A, CACNA2D1, PROZ, SYT5, ORAI1, EGFL6, WNT5A, CALM1, METTL21C, PSEN2, ADGRV1, PLA2G4A, ATP2B2, PADI3, FAT2, PLSCR4, STAC2, HRC, LTBP4, P2RX5, PCDHGA12, GPLD1
Column: jamapsychiatry-e241112-s002.xlsx-eTable_2-_MACAQUE-eTable_2_Transcript_levels_of_excitatory_cell_groups_in_macaque_dlPFC_values_represent_log10_values_of_those_in_Figure_1

Paper: PMC11112502
